Paper: PMC11984920
Source: Rummagene, which extracts columns of genes from supplementary tables. Genes are given as human symbols even where the study used another organism, and not in the table's order.

Column: ADVS-12-2413527-s001.pdf-1-MCM2
Genes (5): CDC6, PCNA, MCM3, GAPDH, MCM7
